Paper: PMC13615706
Source: Rummagene, which extracts columns of genes from supplementary tables. Genes are given as human symbols even where the study used another organism, and not in the table's order.

Column: mmc1.xlsx-Supplement_Table_S1-Unnamed_2
Genes (577): ABCC1 ABCC3 ABCC8 ABHD2 ACKR3 ACOT7 ADAMTS16 ADCY7 ADGRG1 ADRA1D ADSS1 AHRR AKAP19 AKAP7 AKT1 ALPK3 ANKLE2 ANKRD11 ANKRD13B ANKRD33B AOX1 AP5Z1 AQP10 AQP5 ARC ARHGAP22 ARHGAP40 ARHGEF10 ARNT2 ARX ATOH8 ATP8A2 B3GNT7 B4GALNT3 BACH2 BAIAP2 BAIAP2L1 BARX1 BARX2 BCL2L11 BCL6 BCOR BICDL2 BNC1 C10orf105 C1S C1orf116 CACNA1D CAMSAP1 CAMSAP3 CAND2 CANT1 CAPN13 CARHSP1 CAV2 CBX4 CCDC12 CCDC3 CCN1 CCND1 CCSER1 CDC37L1 CDH22 CDH23 CDH3 CDRT15 CFAP90 CHRD CHRM1 CHST11 CIBAR1 CITED4 CLDN10 CLDN14 CLDN23 CLDN4 CLEC11A CLK4 CMTM8 COG7 COL18A1 COL26A1 COL9A3 COLEC12 COLGALT2 COQ7 CORO1B COXFA4L2 CPA6 CPVL CRACR2B CREB3L2 CREB5 CSF3R CTBP1 CTBP2 CTIF CUX1 CUX2 CXXC5 CYBA CYGB CYP11A1 CYP26A1 CYP26C1 CYTH2 DAB2IP DHRS4L2 DICER1 DLX5 DMRTB1 DNAH8 DPF1 DSP DST DUSP2 EBF2 EFNB1 EGFLAM EGLN3 ELF4 ELFN1 ELK3 EMID1 ENG ENPP3 EPHA2 EPHX3 EPS15L1 EPS8L1 ERICH1 ESRRG ETS2 EVPL EVX1 EVX2 EXT1 F2RL3 FAM110B FAM110C FAM124B FASN FAXDC2 FEV FFAR3 FGF12 FGF13 FLI1 FLNA FLNB FLNC FLOT1 FLRT1 FOXA2 FOXC1 FOXK2 FOXP1 FOXP4 FSCN1 FSCN2 FST FUOM FUT2 GAD1 GALE GATA2 GATA4 GATA5 GDF6 GDF7 GET4 GHRHR GINS2 GJB6 GMDS GNG7 GOLM1 GPR37 GPR88 GPX4 GPX7 GREM1 GSC GSX2 HAPLN3 HCN2 HDAC7 HECTD4 HEG1 HEXD HIF1A HLF HNF4G HOXB3 HOXC4 HOXC8 HOXC9 HOXD11 HOXD13 HRH2 HS3ST1 HSPB2 HTRA4 ICAM4 ID3 IER3 IFFO2 IGF2BP3 IL15 IL17RC IL4R INKA1 INSL3 IQSEC1 IRS2 IRX1 IRX3 IRX4 ISG20 ISYNA1 ITGA9 ITGB1BP1 JDP2 KAZN KCNJ12 KCNK4 KCNK9 KCTD1 KDELR2 KDM2B KDM6A KDM8 KDR KIF5C KIFC3 KIT KLF10 KLF16 KLF4 KLF8 KLHL30 KLK4 KRT8 KRTAP10-12 KY L3MBTL4 LAMA5 LAMP5 LAPTM4B LDAH LDHD LDLRAD2 LHX2 LIME1 LMX1B LPIN1 LRCH3 LRIG3 LRRC10B LRRC14B LRRC8B LRRN4 LTBP4 LTC4S LTK LY86 LYN MAD1L1 MAFB MAGIX MAP1A MAP2 MAP7 MCM2 MDFI MDH2 MECOM MEGF11 METRNL METTL21A MGAT3 MGST2 MINDY4 MITF MKX MLXIPL MN1 MRPS23 MRRF MSLN MSX2 MT1A MT1H MTHFSD MTUS1 MUC4 MVB12B MYO10 MYO16 MYO1B NBEA NCKAP5 NCOR2 NEK6 NET1 NFATC1 NFATC2 NFATC3 NFATC4 NFE2 NHS NKX3-2 NLRP1 NODAL NOL4L NOS3 NOTCH1 NOTCH3 NOXO1 NR5A2 NRN1 NRP2 NRXN2 NSMCE2 NT5DC2 NTN1 NTNG2 NXPH4 OAF OPLAH OR1D5 OSR2 OTX1 PACSIN3 PALD1 PALM PAPLN PARP12 PARVB PAX9 PCDH19 PCSK1N PCSK6 PDE4D PDZD2 PDZD4 PEAK3 PFKP PHOX2A PIK3AP1 PITX1 PKNOX2 PLAU PLCD1 PLEKHA6 PLEKHA7 PLEKHH3 PLXNB2 PMEPA1 PNKP PNPLA2 PODN POLR3A POU3F1 PPFIBP1 PPM1H PPP2R1B PPP6R3 PRDM14 PREX1 PRKCH PRKCZ PROB1 PRR15 PRTFDC1 PSD2 PSTPIP1 PTGER4 PTN PTPN4 PTPRG PTPRS PXDC1 PXDN QSER1 QTGAL RAB11FIP1 RAC3 RAD54L2 RAPGEF5 RASSF1 RASSF10 RCOR2 RGL3 RGMA RGS12 RGS3 RGS9BP RIPK4 RNF10 ROR2 RPL36 RPS10 RPS15 RPS6KA1 RPS6KA3 RTN4RL2 SALL2 SALL4 SAMD11 SASH1 SATB2 SCAND3 SCD5 SCFD2 SCG5 SCGB1A1 SCGB3A1 SDK2 SEC61A1 SELENON SEPTIN9 SERGEF SERPINB1 SERPIND1 SESN1 SEZ6L SGK1 SGMS1 SH3BP2 SH3TC1 SHF SHISA8 SHMT2 SIM2 SIX2 SIX6 SKAP2 SKIDA1 SKOR1 SLA SLC10A4 SLC13A3 SLC15A1 SLC17A9 SLC18A2 SLC25A16 SLC25A37 SLC2A12 SLC2A8 SLC35D4 SLC35F3 SLC49A3 SLC4A11 SLC4A8 SLC6A3 SLC8A3 SLCO3A1 SLFN5 SMAD7 SMARCA4 SMIM10 SMIM30 SND1 SNN SORBS2 SOX11 SOX7 SOX9 SPARC SPATS1 SPRED3 SRCIN1 SRGN SRM ST3GAL4 ST3GAL5 ST6GALNAC6 ST8SIA1 STAP2 STAT5A STK10 STK24 STK3 STX18 SULF2 SYBU SYNE1 SYNJ2 SYT6 SYT7 TACC1 TACC2 TASOR2 TBC1D16 TBC1D8 TBX1 TBX15 TBX2 TBX3 TBX4 TBXT TCAF1 TCERG1L TCF4 TCF7L2 TEAD3 TENM3 TERT TESC TFAP2C TFF3 THEM6 TJP2 TK1 TLE6 TMEM106A TMEM204 TMEM269 TMEM51 TMSB4X TNFRSF4 TNFSF13B TNFSF4 TNIK TNRC18 TNRC6C TNS3 TOGARAM2 TOMM40 TOR4A TOX2 TPRN TRABD2B TRAF3 TRAP1 TRIM32 TRIP6 TRMT44 TRPM4 TSHZ3 TSPEAR TTLL12 TTYH2 TUBA3D TUBB2B TXNRD1 TXNRD2 UBE2G2 UBXN10 UCN UCP1 UFSP1 UNKL UQCC4 USP40 USP43 UTF1 VAV2 VOPP1 VPS13B VSIG10L VWCE WNT5A WNT6 XRN2 ZBTB20 ZBTB34 ZC3H18 ZCCHC24 ZFP64 ZFTA ZFYVE21 ZNF32 ZNF485 ZNF775 ZNRF1
